Paper: PMC6396496
Source: Rummagene, which extracts columns of genes from supplementary tables. Genes are given as human symbols even where the study used another organism, and not in the table's order.

Column: 13148_2019_633_MOESM3_ESM.xlsx-Table_S1-Unnamed_2
Caption: each case (Fig. 2a and Additional file 2: Figure S1). This array contained approximately **3**  Table S1. Probes on a custom-built oligo-microarray. (XLSX 1717 kb)
Genes (279): ABHD2, ADAM10, ADAMTS7, ADAMTSL3, AEN, AGBL1, AKAP13, ALDH1A2, ALPK3, ANP32A, AP3B2, AP4E1, APBA2, AQP9, ARID3B, ARIH1, ARNT2, ARPP19, ARRDC4, ASB7, ATP10A, ATP8B4, AVEN, BBS4, BCL2A1, BLM, BNC1, BUB1B, C15orf40, CA12, CAPN3, CATSPER2, CCNB2, CDAN1, CDIN1, CEMIP, CEP152, CERS3, CGNL1, CHAC1, CHRNA7, CHRNB4, CHST14, CHSY1, CIAO2A, CIB1, CILP, CIMAP1C, CLN6, COMMD4, CORO2B, COX5A, COXFA4L3, CPEB1, CSNK1G1, CYFIP1, CYP19A1, CYP1A1, DAPK2, DIS3L, DLL4, DMXL2, DNAJA4, DNAJC17, DPH6, DUOX2, DUOXA1, EDC3, EHD4, EIF2AK4, EIF3J, ELL3, ENTREP2, ETFA, FAH, FAM227B, FAN1, FBN1, FMN1, FOXB1, FRMD5, FSIP1, GABRA5, GABRB3, GABRG3, GCHFR, GCNT3, GLCE, GLDN, GNB5, GOLGA8A, GOLGA8B, GOLM2, GREM1, HACD3, HAPLN3, HCN4, HDC, HERC1, HERC2, HMG20A, HOMER2, HYKK, ICE2, IDH3A, IGDCC3, IGF1R, IL16, IMP3, INO80, INTS14, IQCH, IQGAP1, IREB2, ISG20, ISLR, IVD, JMJD7-PLA2G4B, KATNBL1, KLF13, KNL1, KNSTRN, LACTB, LIPC, LMAN1L, LPCAT4, LRRC28, LRRK1, LTK, LYSMD4, MAGEL2, MAN2A2, MAN2C1, MAP2K1, MAP2K5, MCTP2, MEF2A, MEGF11, MEIS2, MFAP1, MFGE8, MINAR1, MKRN3, MTFMT, MTHFS, MYEF2, MYO1E, MYO5C, MYO9A, NDN, NDUFAF1, NEO1, NGRN, NIPA1, NIPA2, NOP10, NPAP1, NPTN, NR2E3, NRG4, NTRK3, NUSAP1, OAZ2, OCA2, ONECUT1, OTUD7A, PAQR5, PARP16, PARP6, PCLAF, PCSK6, PDCD7, PGBD4, PIF1, PIGB, PLEKHO2, PLIN1, PML, POLG, PPP1R14D, PRC1, PRTG, PSMA4, PTPN9, PYGO1, RAB11A, RAB27A, RAD51, RASGRF1, RASGRP1, RASL12, RBPMS2, REC114, RFX7, RHOV, RLBP1, RNF111, RORA, RPL4, RSL24D1, RTF1, RYR3, SCAMP2, SCAMP5, SCAPER, SCG5, SEC11A, SELENOS, SENP8, SH3GL3, SHC4, SIN3A, SLC12A6, SLC28A2, SLC30A4, SLC51B, SLCO3A1, SLTM, SMAD3, SMAD6, SNRPA1, SNRPN, SNUPN, SORD, SPATS1, SPG11, SPG21, SPPL2A, SPRED1, SPTBN5, ST20-MTHFS, ST8SIA2, STARD9, STRA6, SV2B, SYNM, TARS3, TBC1D21, TBC1D2B, TCF12, TERB2, TGM5, THAP10, THSD4, TICRR, TIPIN, TLN2, TLNRD1, TM6SF1, TMC3, TMED3, TMEM266, TMEM62, TMEM87A, TP53BP1, TRIM69, TRIP4, TRPM1, TRPM7, TSLIG3B, TSPAN3, TTBK2, TTC23, TYRO3, UACA, UBE2Q2, UBE3A, UBR1, UNC13C, USP3, USP8, VPS13C, VPS39, WDR72, WDR73, ZNF280D, ZNF770, ZSCAN29, ZWILCH

Column: 13148_2019_633_MOESM7_ESM.xlsx-Table_S5-Unnamed_3; 13148_2019_633_MOESM5_ESM.xlsx-Table_S3-Unnamed_3
Caption: Additional file **7**  Table S5. Methylation values of group 2 probes. (XLSX 459 kb)
Genes (55): BLCAP, BRDT, CDC16, CHD7, CIMAP2, COL4A2, DIRAS3, DLK1, DLX2, FAM50B, FAM53A, GET1, GNAS, GRB10, GREM2, HERC3, HM13, HTR5A, ICOSLG, IGF1R, IGF2R, INPP5F, INS-IGF2, JAKMIP1, JRK, KCNQ1, L3MBTL1, LIPI, MAD1L1, MEST, NAA60, NAP1L5, NNAT, OBSCN, OSCP1, PEG10, PEG3, PLAGL1, POTED, PYHIN1, RB1, RWDD3, SGCE, SMOC2, SNU13, SORD, SVOPL, TRAPPC9, WDR27, ZBTB8B, ZDBF2, ZIM2, ZNF331, ZNF597, ZNF75A

Column: 13148_2019_633_MOESM7_ESM.xlsx-Table_S5-Unnamed_6; 13148_2019_633_MOESM5_ESM.xlsx-Table_S3-Unnamed_6
Caption: Additional file **7**  Table S5. Methylation values of group 2 probes. (XLSX 459 kb)
Genes (40): BLCAP, BRDT, CDC16, CHD7, CIMAP2, COL4A2, DLK1, ERLIN2, FAM50B, FAM53A, GET1, GNAS, GRB10, HERC3, HM13, ICOSLG, IGF1R, IGF2R, JAKMIP1, L3MBTL1, LIPI, MAD1L1, MEST, NNAT, OBSCN, OSCP1, PEG10, PLAGL1, PSCA, PYHIN1, RB1, SMOC2, SNU13, SORD, SVOPL, TIGD7, WDR27, ZBTB8B, ZDBF2, ZNF597
